Source: Rummagene, which extracts columns of genes from supplementary tables. Genes are given as human symbols even where the study used another organism, and not in the table's order.

Genes (8): ERBB2, RET, ROS1, KRAS, BRAF, ALK, MET, EGFR
Column: esmoopen-2019-000498.nxml--Driver
Caption: (n=14), ROS1 (n=5) and multiple drivers (n=31).7 Outcomes by molecular subtypes are shown in **table 2**  Immune checkpoint inhibitor efficacy outcomes in various molecular alterationsCR/PRBRAFKRASROS1METEGFRHER2RETALK

Paper: PMC6586213
